Paper: PMC6914703
Source: Rummagene, which extracts columns of genes from supplementary tables. Genes are given as human symbols even where the study used another organism, and not in the table's order.

Column: fimmu-10-02753.nxml--Genetic_defect
Genes (5): TNFRSF13B, CTLA4, NFKB2, NFKB1, TNFRSF13C
